Paper: PMC11468663
Gene lists read by software from the paper's tables and supplementary files (Rummagene). Names were converted to human gene symbols, whatever the organism studied; row order is not kept.

Column: ADHM-12-2202564-s001.pdf-12-Unnamed_3
Genes (6): DSC3 DSC2 IL10 RPS6KA5 LAMA1 ITGB1

Column: ADHM-12-2202564-s001.pdf-16-Unnamed_2
Genes (6): SH2B3 TRIM21 NCR1 TRAT1 IL5 CTSF
